Gene lists read by software from the paper's tables and supplementary files (Rummagene). Names were converted to human gene symbols, whatever the organism studied; row order is not kept.

Genes (2190): TMEM87B, DDX4, TCF15, EMILIN3, TTK, VAV2, RUNX2, GRAMD1C, FOXA1, DNAH2, FHAD1, MAP3K19, INHBA, LRIG1, BTG1, SRSF11, ARFRP1, STAT1, CYSTM1, TMCC2, ADPRHL1, SINHCAF, CHRFAM7A, GPBP1, NAALADL1, C5orf52, FEZF2, LIFR, ANKLE1, OASL, PIK3CA, RHOF, CXADR, JAM2, AMOT, SLC25A47, RUFY3, TNFAIP1, IVNS1ABP, ADCY9, SLC6A9, TGM2, EXOC3L4, SLC6A15, ELMO2, TMEM120A, TMEM178B, RIMBP2, TNS1, CCR4, H2BC18, C21orf91, CTH, MTCL3, LGALS9, NGFR, PMAIP1, TENM3, GBP3, SP8, FLVCR1, TLE6, EPHA2, SP4, HTATIP2, CSRNP1, CAVIN1, GRSF1, C2orf72, GLIS1, ZEB1, TMEM41A, SLC7A2, MBL2, EZH2, NR2F2, DUSP5, TMEM131L, STING1, PCNX1, ZNF22, EPHA7, TNFSF13B, MCIDAS, RNF152, CAMK1G, MID1, KIRREL2, STX1B, NCAPH2, EDARADD, TNIP2, UAP1, AVIL, B4GALT5, PXYLP1, TMEM35A, IL6, PTGES, H1-10, GADD45A, TNIP1, PSEN2, TYW5, TMCC3, FGF14, CXCL9, RGMA, OCLN, BCL9L, GTPBP2, PDIA2, PUS10, ERVV-1, OOEP, CCN2, SBK1, KIF3B, SCAND3, BNIP5, NR4A3, RAB9B, PLAAT2, RBMXL1, CEP170B, CNP, H2BC3, COA1, MB21D2, APOL1, ANKRD55, RORB, DNAJA1, MARK1, RRAD, MCL1, IDO2, TMPRSS13, GPR157, RASSF9, NLGN2, RHOV, KRT7, IRAK2, CDK18, NLGN4Y, PML, ALS2CL, ADAMTS16, DGKI, DAPP1, MT2A, GPR52, CTBS, KISS1R, HFM1, FOXF1, ADAM11, NLRC5, TSPAN9, IFIT2, MICA, PCDH7, ELMOD1, IL1RN, CFLAR, MYH6, OPTN, KIAA0319, HELLS, SORCS1, CHSY3, ADSS1, ENPP7, PITX2, RETREG1, SHFL, GLI4, CYP2E1, CLEC2D, PDE10A, IL15, SYN3, MBOAT2, KBTBD2, GLTPD2, ZC3H7B, KIF3A, CHAC2, PLCL1, CD200, IGF1R, CD2AP, CLDN19, OR11G2, EGFLAM, IL2RG, RASL10B, TNFAIP2, DPH3, LGALS3BP, BAG2, FASN, LPIN2, CFAP45, ENTPD5, TIMD4, EPPK1, HIVEP1, SLC6A4, CSAG3, ZNF608, PPM1K, TTF2, SKA1, SCHIP1, DOCK6, RNF43, MSX2, NOTCH4, NFKBIA, MAP3K14, CCNO, RALA, KCNS1, BRCA2, CLEC4E, SLCO4A1, PRTG, CLINT1, AKR1C2, CFB, ARID4B, FXYD6-FXYD2, LMNB2, IER5, RGS13, PEG3, ZNF277, P2RX4, SRSF12, CHAC1, USP50, CMTR1, SLC25A21, WASL, KYNU, ADPRM, NR6A1, SECISBP2L, NUDT11, UBE2L6, CPEB2, AFMID, RAG1, TCF7L2, MYBPC2, IL40, DSP, MATN1, PIGA, NAP1L4, PI4K2A, SEC24A, ZNF281, NAV1, AURKA, SSTR3, TRO, ERICH1, GXYLT2, ATXN7L1, TAMALIN, ATP11C, ETV7, IQCB1, HSF4, PZP, ARHGEF11, FPR2, COL4A1, PTPRN2, C6orf58, PGM5, ROBO1, KALRN, TMC7, FAM222B, SPON2, TPD52, BEGAIN, OR2C3, VMO1, TAT, STK17A, CXCL16, FAM13A, ADM, PSD, TBXA2R, CHRNA6, SLC2A4RG, SLC52A1, SPPL2A, FKBP10, ANKRD22, TRANK1, PGF, FFAR2, PRKCE, CPNE8, TSPAN13, C3orf52, STX11, DCK, MYH3, ADM2, PPP2R2C, IGSF23, SIK3, ARHGAP5, TSPAN12, ANKRD30B, CHST9, SLC16A10, H2AC25, THBS1, SNN, C18orf54, CAV2, IFITM2, OBSL1, TRIM22, CLDN14, DMGDH, VTN, C2CD4D, OLR1, SSUH2, NFE2L1, VLDLR, VPS13A, PSD3, FOXD4L3, SCN1B, INHBE, LRRIQ4, SLC29A2, SDCBP2, MTHFS, YES1, COL7A1, ATP1B3, CSF1, OTUD7B, ISG15, CLSTN3, ZNF775, PEX14, ART3, CHMP5, ANKRD18B, ELOVL7, CCR7, PDCD1, RAI14, RUMY2, PDE1C, PIM2, NFAT5, PLTP, TTYH2, HYAL4, IFRD1, ITPR3, ATP1A4, RGS6, PRRT2, MRPL32, TAGLN2, B3GALNT1, GPCPD1, C19orf12, MUC13, NR4A1, INAFM1, VSX1, CACNB1, TRIM25, PLAT, CCM2L, CFAP46, NECTIN2, TGIF1, SLC22A15, SH2D3A, SERF1A, ZC3H12C, KDM4D, ABCA12, TNFSF10, CRISPLD2, WDR55, ADGRL3, GPA33, HAPLN3, TM4SF1, CCSER2, SYNM, SMAD6, ZFPM2, NTN1, NET1, CCDC85C, SPIC, HLA-F, CARD16, UBXN2A, LGI1, PRRG4, RRAGC, CLRN1, PIAS3, MMP20, LSMEM1, ZNG1B, IFI6, TNFAIP8, SHH, BMF, DMXL1, IL23A, RNF115, TOX3, ANO5, RUNX3, SPSB1, CD48, POU3F1, OR4F17, TMEM263, SH3RF2, SLC23A1, MICALL2, BMP7, CATSPERT, DNHD1, CDC42EP5, KPNA2, SERPING1, FLT3, CRYAB, NOS1AP, SAMD8, INSL4, AK8, MREG, SLC39A14, RIPK2, IER2, HGF, DUSP10, ARHGAP39, GATA6, KCNH1, PLA2G4F, SYTL3, FOXP1, PGLYRP4, DMRT1, TEAD1, STARD4, BCL6B, PDE6C, PNKD, NEBL, CEP19, SLC30A7, C8orf88, CSAG1, WHAMM, RET, MDGA1, HBE1, MYCBPAP, TBPL1, STEAP1B, HERC6, OR56B1, PERP, IRF7, ZC3H12A, PELI1, AIM2, CHST4, UBD, CPS1, TRMT2B, CHRNB2, IGFBP4, PDS5B, THSD7B, BCL2L14, PDK1, TMEM187, ALAS2, TRIP13, FZD4, L1CAM, MTHFD2, AOC2, DAB1, PLVAP, GJC1, TK1, MAPK8, KLF5, LAMC2, PIWIL1, TOMM34, USP53, MALT1, HABP4, BMP2, VEGFA, CIRSR, GPR171, SERPINB9, SLC14A2, SSPN, ADORA2A, SYNGR3, KIAA1755, RCSD1, PDCD1LG2, NACAD, AZIN2, GPR156, DND1, GYPA, RNF182, RNF180, SPATA1, VWA7, MYH7, SPG11, ACTR3C, ETV3, APOBEC4, PLS3, UPP1, SUMO4, DGCR6, C11orf96, SPATA32, DHCR7, IGFL2, TREH, NCK2, MOV10, BRPF3, ADARB1, RIPOR3, ENO2, TFAP2A, C1orf21, CHRNA5, RGPD6, BTN3A1, FSTL1, MAP3K13, NRXN1, IFT38, MAK, TJP1, SYT12, ANKIB1, NAA25, ALOX15B, ADAMTSL2, GUCY2D, DENND5A, L3MBTL4, AURKC, VAT1L, RELA, ORMDL3, FOXD1, NRSN2, H1-0, EOLA2, TMED8, WDFY1, ISCA1, MIA, PARP12, TSPAN18, CACNG2, KIFAP3, IFITM3, MARCHF9, CEP135, PNPLA1, OR10AC1, SCG3, ATOH8, HSPA4L, GAB2, COL4A2, RAB29, RBCK1, NFKBID, KCNMB1, POLR3G, RNF145, TXNDC8, CD5L, GJB3, TRIM31, CELF2, SLC15A4, MUSTN1, LHX2, HIVEP2, IRF6, C12orf75, EPB41L4B, LIPG, CEP83, MAP2K1, OAS2, CSAG2, KCNQ3, IZUMO4, HIRA, SLC31A2, EPSTI1, IGSF9, CSF3, ST8SIA4, HARS1, ZFHX2, NLGN4X, CDRT4, STAT2, ZNF462, RGS1, SMCO2, IL13, ADAM28, PRR33, SESN3, CHRNA1, PPP3CC, TPPP, STAT4, CLIC5, EPHX2, BTN2A1, NBEAL1, C9orf152, CEP68, MYADM, TAS2R41, BCL2, CHST6, TUBG2, PRR5, SPINDOC, NABP1, RP1, KIAA0040, GPM6B, ITIH5, LILRB4, PTPN3, LHX5, NALF2, SLC16A12, GABRA3, CENPS-CORT, SLC27A6, SPECC1L, FAM162A, CCL20, SRC, SPAG4, NXN, BICDL2, HS3ST3B1, ZHX2, FOXD4L1, MRPL49, ARL4A, RPL22L1, APOC4, TNFAIP6, TMEM54, PHLDB1, RNF208, RHBDL2, CCDC33, PCDHGB7, GLI3, EVA1A, NFKBIZ, ZNF267, MUC4, GYPC, LAG3, SLC35F1, PRXL2A, APBB2, NSD3, PPP1R14C, SLAMF7, NTRK2, SLC38A5, B3GNT2, ZNF80, TUFT1, ADGRF4, TAF1D, DMD, DDX60L, CCDC73, L2HGDH, CDC42EP4, NEU3, SFN, KYAT3, ZNG1C, ARL5B, ZNF140, HTRA2, C2CD4C, NKX3-1, BICC1, TAC3, IL1B, C19orf81, IGSF3, CXCL5, TBATA, SCN11A, GSDMB, PHF13, TMEM35B, ACTG2, GATA3, SRMS, POPDC2, BLOC1S3, ZBTB10, BRDT, KCTD14, SVEP1, GUCY1A1, ENPP6, NBL1, RERG, CDKN1A, SLC9C1, ITGBL1, ICAM5, IFIH1, FAS, SLC13A3, PM20D1, C5orf15, RASSF10, CCL1, LRP12, PPTC7, SLC35B4, DLGAP2, MYH7B, LDAF1, NOL3, HMCN1, MSX1, MTSS1, GK, SLC16A9, BMAL2, CXCL10, CCDC24, OTOF, LRRC32, PLAGL1, FXYD6, DUSP1, HAS2, SLC5A6, H6PD, SULT1C2, CDKN2B, SNCAIP, ANKRD37, HSH2D, MARVELD2, CD80, MYT1, SP100, DCP1A, TFRC, LHX9, NEB, GEM, NYAP1, TTLL8, KDM6A, PADI1, IL1A, COX4I2, IL27, FOXO3, ADAMTS4, MCC, ATF3, CILP2, CCL17, FAM177A1, INSL3, PRSS55, ZNRF1, C2orf78, MTMR4, TBX22, TRAF6, ARFGEF3, PRDM8, BZW1, ZP2, MELTF, STXBP6, MSANTD3-TMEFF1, ANKRD53, SLCO1B3, KIF21B, GJB2, TOGARAM1, SEC14L4, PDE9A, LYSMD2, CDYL2, DUSP2, MX2, FOXO1, TCN2, DPYS, EFNA1, CLDN18, HAVCR1, PAPLN, ZCCHC18, SOX30, C1QTNF1, SP140, POU2F1, APOBEC3G, PPA1, CYTIP, DCUN1D3, GABPB1, CEP72, EBI3, RAB12, IRX3, ACY1, GOLGA8H, THAP2, DOT1L, SAV1, FOXD4L4, ALPK1, C1QTNF7, CSRP2, TRIM29, RRN3, PLA2G2F, C17orf107, LRRC75B, HSD17B7, H2AC19, AK5, TBC1D9, C4A, ESPL1, LARP6, NPHS1, DACT3, CX3CL1, LRRC8D, PEG10, TNFSF15, TMEM171, TMEM198, MRPL46, GTPBP1, FAM78B, RNF114, SLC30A4-AS1, AKR1C3, STIMATE, ASB2, SPSB4, TRAF1, C10orf71, DOP1A, FAP, ZNF662, NBN, SPACA6, LRIG3, PIM1, JAK3, H2AC7, BRIP1, SLC28A2, SGSM1, MSC, TRPC3, PDZD2, PDE4DIP, GPR180, PM20D2, GBGT1, STAT5A, HUNK, TSPYL2, SMCHD1, NFKB1, BEST2, SIAH1, SEZ6, FBXL7, ASB4, SUCO, HBEGF, ARRDC3, BSPRY, FRMPD2, EID3, PTGS2, NHS, H2BC21, ANXA6, SLC35G1, GBP5, SMAP2, MAOA, STRIP2, CCR10, APOBEC3D, SCARB2, TUBAL3, FOXD4L6, CDC14A, LPAR3, SIAH2, PNPT1, GUCY1A2, ANKLE2, IRF4, BCL3, ARID5B, ZFP41, CREG1, APOL3, ZSCAN18, TMPO, PLSCR2, CYS1, CLSPN, CERS4, B2M, CTC1, SLC9B2, PTGIR, IFT56, FOSL1, WDR86, FAM241B, LRRTM2, OTX1, KCNK5, RGS9, SAMD9, SYNPO2, EDIL3, NUP54, KIAA1210, ZNG1F, NES, NOXO1, BASP1, SULT1C4, GJB4, PTPN14, AIFM2, CAPN13, SPRY4, NANOS1, ZNF660, GFI1, TUBB2A, TEC, NRG2, SIX1, GCH1, ZNG1E, MAPK13, ZDBF2, AKR1C8, APOBEC3B, MMP7, ARMCX2, ZMYND15, NUP210L, TSHZ2, PIM3, MYO10, EPDR1, CFAP36, GJA1, IFI27, TNFRSF18, FNDC3B, METTL1, IL12A, REL, AK1, ANK2, PRPH2, UBR4, BOLL, SNX22, EREG, KIF21A, H2AC18, C4orf46, H2AC8, ZDHHC13, CTF1, EDEM1, NECTIN4, WASF1, BMP6, SPOCD1, BUB1, H2BC5, PDE11A, IFI44L, CSF2, PHF1, IL7, C1R, IL18, PIF1, GPIHBP1, ZNF107, JADE3, PI4K2B, PRAF2, FRA10AC1, NOCT, PTBP2, CYTH1, RAD51AP1, HOXB7, C3orf38, GBP7, IL20RB, AKT3, FBXO31, NTRK3, PNRC1, SLC25A28, RCN1, FOXC1, CEP43, STAT5B, NT5C3A, IL32, IGF2, GATA4, SPRR2D, PLA2G6, LATS2, ADH1B, CAPN12, TMEM200B, MPDZ, CCDC71L, CDCA5, MAPK8IP2, DNAAF1, ST3GAL5, LPIN3, POU3F3, GMPR, MARCKS, POLI, CDC20B, PKN3, COXFA4L2, SMAD7, AMOTL2, PERM1, COX6B2, STX17, DRAM1, PIWIL2, DSG2, TTC21A, TUBA1C, NREP, AR, SUSD4, PLSCR4, SPINK5, MAPK11, CNOT10, ZNF496, TINAGL1, HESX1, DAB2IP, HLA-E, ATP5MGL, CXCR5, PTK2B, SLC6A13, C7, APOBEC3H, ATP8B2, IL4I1, ETV3L, PHF11, PAM, NECTIN3, NDE1, HEATR9, ENPP4, RBPJL, MEAK7, ZBTB43, SH3D19, ILDR1, AGPAT4, ZNF230, LDLRAD3, DEPP1, IL17RD, EBF4, TNFRSF9, COL6A1, RPS6KA5, E2F7, LIPM, HHIPL2, SAMD5, SLC1A4, TSSK3, COL1A1, IRF2, OSER1, WFDC5, RHCE, BCAT1, OTP, ZDHHC18, EAF2, CRIP1, JADE2, CHST7, CXCL11, PTPRT, PLXNC1, CYP7B1, H2BC11, SERPINA1, NINJ1, SGF29, CFAP221, NETO2, CYRIA, TRMT11, KDM6B, DNAI2, GRIP1, ZBP1, TSPAN2, RNF213, TFG, ZFTA, ADAMTS6, GRIP2, RANBP3L, CD274, TOR1B, NKD1, HLA-G, HMGCS1, CRISPLD1, OR52N4, CASK, SLFN5, PRRX1, SCN2B, SOCS3, IFIT5, TEAD4, CRLF2, TMEM185A, RAB8B, CCL5, CIMAP1B, GNG2, SNAP25, PMS2, ACVRL1, DSC3, B4GALNT1, TPSG1, REM1, FBXO5, EEF1AKMT3, ZSCAN12, BCAR1, TRIM6, CIB2, CAPG, HCN3, MAGI1, GRB10, RGPD2, ERFE, DGKE, TAB2, BPIFB4, SMS, FOXD4, NFKB2, IFI44, MACROH2A2, RBFOX1, MTTP, GALNT3, CCL3L1, SLC2A6, CYP27B1, CLCNKA, PALM2AKAP2, POMGNT1, DDX60, FTCD, CDC42EP2, SLC1A2, DDR2, PRODH, KCNMB3, PDE4B, TP73, UBE2QL1, PSMA2, YWHAQ, RSAD2, TFF2, MAP7D2, ANKRD46, SRGN, CTNNA2, DUX4, ACVR1C, VSX2, TUSC3, HRK, WARS1, PAGE5, PDGFA, UNC13A, TTC39A, USP12, MET, DHX58, ARAP2, CHRD, SLC6A7, TIAM2, GBP2, POPDC1, CRACD, NKX2-8, SERPINB7, SQLE, CD86, KCNK1, DNAJC6, ZMAT4, AEN, GUCY1B1, AMBRA1, CLDN16, DENND4A, INSM1, HES7, CCNA1, NKAIN4, H2AC12, HERC5, FAM135A, MRPL40, STK4, LRRC49, SLC8A3, CCL8, PHKA1, MLLT11, CLCF1, ADGRD1, STAP2, AKR1C1, PI15, ID2, CBLN3, ZNF260, HPD, CERS3, PLSCR1, BATF2, DOK4, SGPP2, TANK, CDKN2A, NOVA1, IL7R, RICTOR, LRP2, KIAA0408, PARP14, GLT1D1, XYLT2, CDC14B, UPB1, TMEM169, RNF150, HBP1, SIGLEC1, ZAR1L, SYNGAP1, CYREN, CYP2C18, C9orf40, BTG3, CCNG2, AFAP1L2, B4GALT4, LRRC4B, ENTHD1, GBP4, TNFRSF8, FAM187A, PGGHG, RPS6KA6, ADAMDEC1, SPATC1, SALL4, ST8SIA3, MARCKSL1, CELA3B, ANXA8, FRMD7, ATP8A1, ERN1, STK32A, STAP1, PCLO, GGH, CEACAM19, DDR1, ZNF280B, KLHDC7B, TAL2, PHF21B, SPAG1, MOB1B, LYSMD1, MLIP, OXNAD1, FBLN1, POTEH, PLAGL2, AZI2, JAG2, HAS1, USP54, STC2, WHRN, CACNA2D1, OAF, FSD1L, CRABP1, CYP2J2, PADI2, NTNG2, KLF6, NAT8, MMP19, GCGR, RTP4, LZTS3, LPCAT1, TBC1D13, AGRN, RAB30, NUAK2, RHEBL1, SP110, CFAP47, HLA-B, SERPINB10, KCNN1, SLC26A9, PTP4A3, TIA1, ANXA3, DRGX, TBX4, PARP10, SEMA7A, SERF1B, PCSK1, PRPF39, TMEM72, NUP62, KIF26A, MYH11, EPB41L4A, FYB2, FAHD2B, SDC4, PAQR7, CDKN2D, PPP1R16B, CDC42EP1, SNAI1, CXCR4, PLA2R1, SRGAP2C, TNNI1, CCDC120, RNF11, CDK16, AQP9, MAFF, ZBTB5, FAM124A, DRC9, ZNF423, IL17REL, GRIN1, EPHB2, IL15RA, USP35, SFRP1, MT1E, GABARAPL1, CNTN2, PNMA1, CASP7, RNF19B, N4BP2L1, PDGFRL, SPP1, DYRK3, UPK3A, HMMR, GUCY2F, PIK3R5, ADGRE1, FDPS, PROB1, MTUS2, ENDOD1, TANC1, CRYBA1, SLC15A2, AOC3, SEMA4F, HAPLN2, MND1, WNT9A, CD38, RMI2, CITED4, TNFAIP3, PHLPP2, ABI3BP, EPB41L5, AANAT, C17orf58, ANKRD65, HELB, CAV1, DUSP4, RASD2, ANGPTL4, XPNPEP1, CCL19, ACOT6, KMT5C, ERO1A, SCUBE1, HMSD, GCNT4, PLXNB1, GRAMD1A, GJB5, BST2, CAMK2N1, PRAME, H2BC17, SLC41A1, CD300E, NMRK1, RPS27L, CEACAM1, PLEKHH2, GSDME, RASGRP1, RABGAP1L, OGDHL, PAX6, C4orf51, CD300LG, CD47, DUSP8, PLEKHN1, ZNFX1, SYN2, APBB3, DHH, FXR1, CHD6, GFPT2, TMEM106C, NSG2, CST7, CSTA, ZIC5, ZBTB38, TNNT2, GPC5, GPR132, RAB2B, DNAJB6, PRLR, REC8, HOXB9, CDT1, APOO, KCNE5, XRN1, C17orf67, CHD2, ISG20, SRCIN1, EIF2AK2, NUB1, EDA2R, NDP, TMPRSS3, GRIK4, POPDC3, MX1, EML6, ANKRD45, SCART1, SH3KBP1, NOC3L, MAP1B, FXYD2, BAALC, STAT3, CCDC28B, CTRL, FNBP1, TDRD7, CHL1, MST1R, DDX43, NUPR1, LMNB1, NIPAL4, IFI35, SPHK1, FBP2, LAMC3, LAMA3, BMP10, SMIM3, RAPGEF5, IL2RA, MEFV, CCDC50, APOBEC3F, ARL17B, NMI, ANKRD33B, CD70, CACNB3, MYH10, HELZ2, PCBP3, HSPA1B, HMGN3, RALB, C4B, ZNF442, RSPH10B, TRPC1, SPATA31F1, SLC22A31, SNX11, CASP10, IFIT1, RIGI, BIRC2, LRRC26, MASTL, DIXDC1, TUBB2B, SLC27A2, B3GALT5, HES4, ATP2B4, GJA4, ZNF541, ADTRP, CKAP4, RELB, SLC26A5, AVPI1, SMPDL3B, IL31RA, PTCHD4, SHISA3, FTH1, C19orf67, KCNG4, MT1F, HILPDA, THBS3, GRINA, SARM1, STK26, ARID3B, UBE2F, COL13A1, GRIN2A, KAZN, ITIH3, SLCO5A1, ARPP19, GDF15, CTTN, DOK5, ABTB2, SKIL, APOL6, C3orf18, SNORC, TAP2, AS3MT, OSBPL9, PLA1A, MYEOV, CEP350, IGFBP6, MFN1, SIX4, TMEM139, FSCN1, ELOVL3, RASGEF1A, ITGB8, C1orf226, HROB, PPM1B, ULK2, HSPA13, SOD2, CDHR4, ST3GAL6, ARL6IP6, KCNJ9, SLC22A23, RANGAP1, WTAP, CD55, IDO1, LAMP5, EXPH5, TMEM63B, MRPS6, CMPK2, NBEAL2, TP53BP1, OFD1, P2RY10, SRGAP2, SORCS2, VSTM4, SAMD9L, CR1L, CGNL1, CD82, LVRN, MMD, ULBP2, SOX13, RDX, TNFSF4, NID1, ACOD1, ERMN, LILRA5, CIMAP2, RBM43, FERMT2, COBL, CSRNP2, MICALL1, PNPLA5, CASR, KIAA1191, LRRC1, CHAT, RAD54B, ELL2, KIF2A, LAP3, USP11, ZDHHC19, YPEL5, ZNF33B, THEMIS2, ATP8A2, MELK, JPH2, BLVRA, CHRNB4, FOXN2, ABCG1, LY75, MUC1, PPP1R15B, LAMB3, KLK4, RFTN1, DENND3, CHST2, COL27A1, RBP5, IGSF8, PNPLA3, MEIS2, C5AR1, PVR, DTX3L, MAP1LC3A, LRTM2, NKX6-1, WDR49, PTPN1, CCDC136, RPAP3, LAMP3, TLCD3A, GBP1, UXS1, HLA-DOB, TRABD2A, TMCO6, CDKN1C, OSM, TENT4A, UNC5C, UCN3, OGA, PIWIL4, ACAN, NR1D1, FNBP4, TICAM1, SPRED3, MAMLD1, SLC35F2, BAMBI, CSF2RA, TBC1D4, DNAJB4, GPR107, POTEA, CDC50B, IFITM1, CCM2, ACOT9, XIRP1, MATN4, DEFB1, TNNT3, RAB3IP, OAS1, DNAH8, GRID2IP, TLL2, TNS4, DDIT3, WWC1, TBX18, IFIT3, SEMG2, FRMPD3, GNA13, VPS8, RGS20, PLAAT4, SOX5, PABIR3, COL5A1, ANXA10, KDM2B, PKD1L1, SLCO1B1, ITIH4, ASTL, TWSG1, BCL2L11, TSPAN11, PRR5L, PCBP4, RAP2C, PROSER2, LAD1, ADAM8, MAST4, CIBAR2, KIR2DL4, TRIM21, C2orf66, ACHE, ENTPD2, PLA2G4C, SMC4, NEK2, PARP9, PALM, TWIST1, EXTL2, SUPT3H, CAMSAP3, TRIP10, CASZ1, RYBP, TBX3, DGKA, ALAS1, PRKD1, CMYA5, FADS6, SRGAP2B, ZNF618, CHAF1B, THAP3, KLHL28, DLGAP3, PFKFB3, ARL8B, TSPAN7, RBBP9, COXFA4L3, LDLR, CTSE, SAT1, ANXA8L1, CPN2, SLC36A4, DYNLT1, SCML2, FNDC11, YEATS2, DSC2, BHLHE22, CBX4, LCN15, CCL15, CNKSR3, SC5D, G0S2, JOSD1, SPACA7, LMBR1L, SCUBE2, TBX15, CYB5A, ISL1, RHCG, TRAF3IP2, FLOT1, PGAM1, APLP1, MECP2, RNF19A, NEXN, GPRC5C, TNNT1, DLL4, DDIT4, CARD10, GJA9, RAD21, LTA, GEMIN8, IGLON5, ICAM1, NSUN7, KSR1, SYCP2, CPT1B, EHHADH, SSBP2, TXN, GPR183, NTNG1, PTHLH, MIOX, SLC35G2, TRIM56, KANK3, RAC1, CLEC6A, GPD2, UPK2, SAMSN1, EED, CREBRF, CDC25C, MN1, DNAJC18, TUBA8, FBXL4, NRTN, PECR, CA12, CPNE7, NFIL3, GOLGA8T, MSMO1, XKR9, ZBTB32, FOXO6, XAF1, NFIX, SLC7A1, H2BC26, ARID5A, UBE2S, CGN, TTLL7, ATXN3L, CNN3, EGFL6, CD83, ACAT2, TIMMDC1, BARX1, ACVR1B, TAP1, SPATA24, RAB21, RGS16, TBX20, RHOH, SMTNL1, SSTR2, ZNF620, GCAT, CETP, TMEM140, GADD45B, AXL, NAMPT, FHOD3, IGFBP3, HOXA7, RABAC1, RHBDF2, EEF1A2, AK4, RNF17, OR52K2, CASP3, KIAA1217, PSMA4, MICB, AIDA, SNX7, SUZ12, SEMA4C, GRAMD1B, ADGRB3, SOCS2, NXT2, RTL9, POGLUT1, PTPRU, CHODL, MATN3, PLEKHG1, PSME2, BCL2A1, RIMKLB, EPS8L2, BIRC3, GNG4, TMEM225B, BHLHE40, CD164L2, GEMIN4, KCNE1, SLC6A12, TMEM268, WDR31, KCNN2, MYO1G, ACKR3, MAP3K1, ODF2L, STRA6, COL5A3, IRF1, MDK, TRADD, ANO9, MCOLN2, CD40, LONRF1, SYNPO, PTPRF, DNAI3, TENM2, PAX2, ISLR, SLC44A1, TLCD5, IFIT1B, GCSAM, NXPH3, ATF4, MGLL, CASQ1, SMARCA5, MT1M, MCAM, ECE1, NEURL3, PRR7, HDHD3, CD58, BTN3A3, TNFSF9, TRDN, PTPRK, SERPINE2, EFNB2, CDK17, OAS3, TMEM237, NAV2, HOXB13, SLC2A12, IL12B, RAB9A, TAS2R60, TRAF2, KCNS3, JUN, STPG3, BCL2L1, LSS, PHGDH, TRAFD1, APOL2, TNFRSF4, DEPDC7, ANKRD31, SRD5A1, SPOCK1, CDK2, ADAR, ACSL1, CLMN, F11R, OR52B6, HOXC6, PDX1, LDLRAD1, ADCY10, PIMREG, CNTLN, AFAP1, VWA3B, FRMD3, ALDH2, KIF1A, OR51B5, AZIN1, DUSP15, VWA1, ACSL4, GABRG3, AHI1, CHD3, WT1, PARD3, HLA-C, NCAPG, IRF9, TSFM, CIMIP2A, CLK1, MGAT3, NCS1, ATXN7, NCKAP1, LYRM1, SPRED2, PKD2, APOBEC3A, CCDC102A, G6PC1, RBM17, LYST, MT1A, PGAP1, LRG1, CCDC68, RXFP1, APOC1, HLA-A, CBR1, SCO2, HEY1, TPST1, CEACAM16, GCKR, ZSWIM5, RDH11, GABBR1, PSME1, CFAP91, DSCAML1, SNX10, EYA1, ZNF665, TLR7, CKB, TRAF5, SEC61A2, CGAS, SLC1A3, USP18, TSPAN8, GREM2, SAT2, EDN1, LRRC71, DNAJC22, SLC20A1, ASAH2B, KCNQ2, PSMB9, IGF2BP3, PEDS1-UBE2V1, EFS, CCL22, LY6E, RAB23
Column: ppat.1012555.s014.xlsx-DEG_DC_C91-PL_LPS_vs_DC_Jurkat-Unnamed_5

Genes (270): FAM13A, CEP68, LARP6, SLC6A15, FHAD1, SALL4, HOXB9, GNG4, NLGN2, MYBPC2, NAV2, PTPRT, GNG2, HAS1, DDIT4, NECTIN4, PLA2G2F, SYNM, TNFRSF8, CDC42EP5, ZP2, PAQR7, ACY1, PIF1, VMO1, IGSF9, MSX2, PDX1, HBEGF, DUSP10, TBC1D9, GABARAPL1, FOXD4L4, FOXF1, ATXN3L, NCS1, TCF15, COL27A1, MALT1, AKR1C1, PPP2R2C, TRMT2B, COL7A1, ZNG1C, BICC1, SRCIN1, EPB41L4B, CXCR4, GNA13, VLDLR, CPS1, CTH, PEG10, JAG2, FOXO6, COL5A1, RASSF10, BCAT1, LRRC26, AFMID, SPACA6, GRIN2A, TEAD1, PTGS2, HOXB7, AKR1C2, C6orf58, C17orf107, ARFGEF3, SYT12, CST7, RPS6KA6, AVPI1, BMP6, HBE1, CD300LG, SPP1, CSF3, STPG3, MAFF, KIF26A, ADM2, SLC22A31, CIBAR2, C17orf58, RNF208, C2CD4C, BEST2, PGM5, CEP170B, LRRC4B, SLC6A4, MAP1B, TRPC1, PIWIL1, CDC42EP4, SPIC, KANK3, TAMALIN, AURKA, DAB2IP, LRTM2, GXYLT2, GUCY2D, TENM3, SLC27A6, SLCO4A1, KMT5C, ZNF260, CAMK2N1, MAP1LC3A, C7, PCBP4, SLC16A10, OLR1, DGKI, UPP1, ALS2CL, ANKRD37, ANKRD65, ABCA12, IFRD1, NOL3, PRODH, E2F7, ZNF541, MAP2K1, OR51B5, EPHA2, TNNT3, BMP7, POPDC3, CCDC33, IL13, EVA1A, RAPGEF5, FBXL7, RASSF9, NR1D1, DEPDC7, RGS9, NBEAL2, LATS2, GDF15, DENND3, OR52B6, HEY1, CHRD, EREG, TSPAN8, TSPAN2, INHBE, SPATC1, LHX2, FGF14, TSPYL2, GPCPD1, GEM, NKAIN4, NALF2, ARHGAP39, PIWIL2, ZNG1E, CCL1, CHD3, TBX18, SNAI1, SLC20A1, ZNG1F, COL4A1, ZNF423, SPINK5, DUSP2, SUSD4, ANKRD55, PI15, SLC39A14, HSPA4L, BAMBI, THSD7B, FRMPD2, PDE10A, MARK1, SORCS1, ARRDC3, CRACD, TK1, BPIFB4, STEAP1B, DAB1, XYLT2, KCNQ2, MCIDAS, ENO2, NRTN, STK32A, TOX3, TLE6, CXCL16, ISL1, TNS1, NKX6-1, GABRG3, MEIS2, KDM6B, ICAM5, MID1, COL13A1, ASTL, DUX4, NBEAL1, CTSE, ZSCAN18, TMEM35A, OGDHL, ADAMTSL2, GATA4, ZMYND15, CAV1, RANBP3L, ADGRD1, TSPAN18, NFIL3, PDIA2, MAGI1, SLCO1B3, PHF1, COL6A1, PGF, CEP43, FAHD2B, PIGA, NR2F2, BCL2L11, CHL1, TBX20, C5AR1, PPP1R14C, GPR183, COL4A2, SORCS2, FTCD, ITGBL1, CLDN18, ADSS1, FBLN1, STRA6, MAMLD1, EEF1A2, SH3RF2, LRRC75B, MCAM, AHI1, FOXD4L6, BEGAIN, HTRA2, CLMN, CD300E, FEZF2, CHST2, DDIT3, ERVV-1, RPL22L1, ADGRB3, BCAR1, MUC4, ZNG1B, VEGFA, CDK16, PAX2
Column: ppat.1012555.s014.xlsx-Conferred-Responsiveness_conferred_by_pre-exposure_to_infected_cells

Genes (39): HORMAD1, C1QTNF3, RBM3, ARMC6, CLC, EXT1, FGD2, ANXA1, POLR3H, MYOF, VXN, SPRY3, FABP5, NLE1, PIGW, HSPA8, OMD, PITPNA, DPP3, SCX, MTSS2, ZNF41, ACTG1, TOM1L1, STK31, FKBP1B, COPG2, KIF17, ELL3, ERMAP, DCLK2, MAN1A1, ADCK1, RASL11B, ARHGEF6, GDAP1, KITLG, ANOS1, GCLC
Column: ppat.1012555.s014.xlsx-Conferred-Unnamed_2

Genes (309): GNG4, DUSP10, DDIT4, CD300LG, PHF1, EPB41L4B, TSPAN8, UPP1, MALT1, CDK16, DAB2IP, ACY1, VXN, HBE1, TCF15, HTRA2, GUCY2D, OLR1, HORMAD1, SYNM, C2CD4C, FOXD4L4, SLC6A15, FRMPD2, PCBP4, AKR1C1, CSF3, SH3RF2, TAMALIN, SUSD4, ZNF541, GPR183, E2F7, SLCO4A1, COL4A1, ZNG1E, ZNF41, ARHGAP39, MYOF, OR51B5, MAMLD1, OGDHL, GRIN2A, CDC42EP5, CXCR4, C5AR1, COL13A1, LHX2, DAB1, RASSF10, PIGA, MAP2K1, SPACA6, CLC, SYT12, PIWIL1, GNG2, IFRD1, AHI1, FKBP1B, SLCO1B3, MAP1B, C17orf58, NBEAL2, PIWIL2, NBEAL1, NAV2, FAHD2B, EREG, TBX20, ADAMTSL2, ARMC6, SCX, THSD7B, NR2F2, SPP1, RANBP3L, BEST2, LRRC26, ZNG1C, NR1D1, ARHGEF6, COPG2, DUSP2, EXT1, BCAR1, ZNG1F, ZSCAN18, CEP170B, C17orf107, GABARAPL1, RASL11B, TBX18, HAS1, CTSE, NCS1, MARK1, RGS9, MAP1LC3A, BICC1, TNFRSF8, RAPGEF5, AKR1C2, PEG10, KIF26A, MAGI1, PGM5, EPHA2, SALL4, PIF1, SPATC1, FOXD4L6, ARFGEF3, TSPAN18, TSPAN2, BMP6, C7, PDE10A, DDIT3, STK31, TNS1, AVPI1, HEY1, CXCL16, FEZF2, SORCS1, CHL1, MYBPC2, SNAI1, ASTL, IGSF9, PITPNA, JAG2, MAFF, SLC27A6, C1QTNF3, ARRDC3, FBXL7, ZNF260, GATA4, LARP6, ANKRD37, KMT5C, TBC1D9, PDIA2, MCIDAS, ENO2, ZP2, PAX2, ZNF423, KITLG, COL27A1, PTPRT, RNF208, GDF15, DEPDC7, PIGW, CCL1, COL5A1, STEAP1B, XYLT2, LRRC4B, SPIC, SLC20A1, PRODH, RASSF9, CAMK2N1, CEP68, BEGAIN, NECTIN4, PPP2R2C, KCNQ2, NKX6-1, NOL3, HSPA4L, DCLK2, ERMAP, ADGRB3, COL6A1, ERVV-1, NLGN2, FTCD, STPG3, FGD2, TENM3, EVA1A, KIF17, TEAD1, FHAD1, GABRG3, INHBE, ZNG1B, HOXB9, VLDLR, ANKRD55, CLMN, CCDC33, MCAM, TK1, SLC16A10, HBEGF, ADM2, TNNT3, STRA6, CD300E, SLC6A4, CLDN18, NRTN, KANK3, MSX2, MEIS2, DGKI, LATS2, GNA13, ADCK1, ALS2CL, NALF2, ANXA1, PGF, MAN1A1, CST7, TOM1L1, ANOS1, HOXB7, GEM, VEGFA, TRPC1, AURKA, BMP7, COL7A1, ICAM5, ZMYND15, POLR3H, KDM6B, DUX4, PLA2G2F, DENND3, ADGRD1, ADSS1, POPDC3, HSPA8, ITGBL1, CAV1, RBM3, TLE6, CEP43, CTH, PI15, SPRY3, LRTM2, ATXN3L, SLC39A14, ANKRD65, FABP5, OMD, IL13, SORCS2, CHST2, CRACD, ISL1, NFIL3, VMO1, STK32A, DPP3, MTSS2, FOXO6, CHD3, MID1, PDX1, FOXF1, GXYLT2, COL4A2, GDAP1, BPIFB4, PTGS2, BCL2L11, GCLC, NLE1, TRMT2B, MUC4, TOX3, LRRC75B, SLC22A31, CDC42EP4, ELL3, EEF1A2, AFMID, ABCA12, BCAT1, FBLN1, BAMBI, FGF14, RPS6KA6, CHRD, GPCPD1, PPP1R14C, NKAIN4, CIBAR2, OR52B6, PAQR7, SPINK5, TMEM35A, C6orf58, TSPYL2, SRCIN1, RPL22L1, CPS1, FAM13A, ACTG1
Column: ppat.1012555.s014.xlsx-Conferred-Unnamed_4

Genes (55): DSG2, DNAI2, SIX4, PLAT, NR4A1, TNFRSF18, PRRX1, TNFSF9, B4GALNT1, CCDC68, REM1, CX3CL1, NGFR, HES4, C12orf75, H1-0, GATA6, CLCF1, ARMCX2, NOXO1, PELI1, NBL1, H2AC25, G0S2, TRIM6, CRISPLD2, CITED4, PTP4A3, ZHX2, THAP2, CERS4, NUAK2, INSM1, CDKN2B, RGS1, LRRC32, SEMA4C, TUSC3, ARL4A, NSUN7, ADM, IL23A, TLCD3A, SYNGAP1, FXYD2, ALOX15B, PTPRK, KCNE5, RHCG, SNAP25, IL1A, HABP4, ETV3L, IL40, SCART1
Column: ppat.1012555.s014.xlsx-Exacerbated-Responsiveness_exacerbated_by_pre-exposure_to_infected_cells

Genes (11): TIMP3, CD302, HRH1, SPN, SCFD2, VAMP8, MOCOS, FNDC10, IDH1, CCDC200, B3GLCT
Column: ppat.1012555.s014.xlsx-Exacerbated-Unnamed_2

Genes (66): ALOX15B, CD302, INSM1, SPN, IL40, HABP4, ETV3L, CDKN2B, CRISPLD2, RHCG, B3GLCT, NOXO1, SCART1, PELI1, IDH1, NUAK2, CCDC68, NBL1, MOCOS, CCDC200, THAP2, ARMCX2, TUSC3, PRRX1, SIX4, B4GALNT1, H2AC25, SCFD2, TNFRSF18, SYNGAP1, H1-0, G0S2, GATA6, DNAI2, PTP4A3, NSUN7, TLCD3A, ADM, REM1, DSG2, IL1A, CX3CL1, CITED4, FNDC10, PLAT, SEMA4C, TRIM6, ZHX2, SNAP25, VAMP8, RGS1, IL23A, TNFSF9, PTPRK, KCNE5, FXYD2, HRH1, LRRC32, ARL4A, HES4, CLCF1, TIMP3, NGFR, C12orf75, CERS4, NR4A1
Column: ppat.1012555.s014.xlsx-Exacerbated-Unnamed_4

Genes (83): SDC2, MYCL, ZNF385A, MID2, MRC2, DOK2, XKR3, EGR2, FAM20C, KCNQ1, OPN3, SGK1, CHCHD10, TXLNB, LOXL3, SHB, ZGLP1, DPYSL3, TMEM91, FCER2, RNASE6, TMEM158, CLEC4G, NTHL1, GNG7, MAN2A2, MEX3B, NOXA1, C1orf115, GLCE, DIRAS1, PCOLCE, CLEC10A, SCRT2, HNMT, METTL22, ARRDC4, COL23A1, CD300LB, ZCCHC24, AVPR2, CEBPA, ARVCF, FOXQ1, SUFU, ACSS3, EEPD1, MMP15, IFNGR1, SCARB1, CLCN5, IL1R2, ALOX15, DEPTOR, FBP1, UBTD1, CDA, SNX8, MEGF9, ASPNAT, FRAT2, OPLAH, GPAT3, SEPTIN3, JCAD, TPM2, RASAL1, RCN3, AMPD2, SERPINF2, GRAMD4, PTGER3, NRROS, HOMER3, YPEL2, DBP, IER5L, C10orf105, RXRA, ITGB2, ZFP69, ARL3, LRP3
Column: ppat.1012555.s014.xlsx-Attenuated-Responsiveness_attenuated_by_pre-exposure_to_infected_cells

Genes (72): PLA1A, FDPS, PLCL1, GBP7, DNAI3, TRANK1, LAP3, MT1M, HERC6, TBX15, MUC1, CAVIN1, SCO2, CXCL10, ANXA10, PLAAT4, EDN1, LMNB1, AK8, BOLL, TMEM54, ADGRE1, DNAJC6, NLGN4Y, AMOTL2, LAD1, BCL2A1, SVEP1, B3GNT2, LTA, NES, DHCR7, SCG3, GJA4, EPHA7, ETV7, LGALS9, FRMD3, ENDOD1, EPB41L5, SLC26A5, PRDM8, CCL20, LDLRAD3, CASP7, KCTD14, HGF, CXCL11, BATF2, PLSCR4, GUCY1A1, PRR5L, SERPINB9, WARS1, L2HGDH, TNFSF15, MTTP, IL12B, MX2, HMGCS1, NREP, AIM2, IDO1, HARS1, UBD, ACOD1, PDE4DIP, TUBB2A, TFRC, PLAAT2, CGNL1, TSPAN13
Column: ppat.1012555.s014.xlsx-Attenuated-Unnamed_2

Genes (155): MMP15, RXRA, CXCL11, EEPD1, DEPTOR, DOK2, MEX3B, IL1R2, GUCY1A1, CCL20, CEBPA, ZGLP1, SHB, TPM2, PDE4DIP, FDPS, SCG3, ITGB2, C1orf115, LAD1, LAP3, LRP3, FOXQ1, LDLRAD3, DNAJC6, ENDOD1, LTA, ARVCF, FRMD3, TMEM54, RCN3, PCOLCE, MEGF9, SERPINF2, RNASE6, MT1M, ZNF385A, GBP7, SNX8, NTHL1, KCTD14, CLEC10A, CLCN5, OPN3, FCER2, MRC2, HGF, HMGCS1, IER5L, JCAD, SCO2, MUC1, BATF2, SCRT2, CLEC4G, DHCR7, GRAMD4, GJA4, EGR2, MYCL, CXCL10, SDC2, BOLL, MID2, SEPTIN3, B3GNT2, C10orf105, DPYSL3, XKR3, ALOX15, WARS1, CDA, TUBB2A, LMNB1, LOXL3, CHCHD10, CGNL1, IL12B, ADGRE1, TNFSF15, COL23A1, MX2, HOMER3, PLCL1, PLAAT2, MTTP, FRAT2, PLAAT4, NREP, TBX15, OPLAH, UBD, ASPNAT, DBP, GPAT3, NES, ETV7, DIRAS1, CASP7, IDO1, KCNQ1, AMPD2, SVEP1, ARRDC4, AMOTL2, TMEM91, MAN2A2, ACSS3, BCL2A1, UBTD1, NRROS, GLCE, PTGER3, ANXA10, HERC6, EDN1, DNAI3, ZFP69, IFNGR1, CAVIN1, CD300LB, YPEL2, ARL3, EPB41L5, PRDM8, SUFU, TFRC, TMEM158, HARS1, GNG7, METTL22, AK8, RASAL1, AVPR2, HNMT, LGALS9, TXLNB, ZCCHC24, NOXA1, NLGN4Y, TSPAN13, SERPINB9, EPHA7, PLSCR4, SCARB1, PRR5L, AIM2, SGK1, PLA1A, L2HGDH, SLC26A5, FBP1, TRANK1, FAM20C, ACOD1
Column: ppat.1012555.s014.xlsx-Attenuated-Unnamed_4

Genes (195): PLXND1, NR4A2, ELFN1, WWC3, ACADSB, RAB3A, HIP1, PDE4A, TMEM63C, ATP6V1B1, AREG, RGL3, LYPD3, NUDT8, ZFYVE16, UBALD1, SV2B, HSD17B14, KRT17, FBN2, GNAQ, HR, TSPAN4, PDZD7, ULK1, SH3TC1, GRIN3B, ARL4C, ZNF563, FOSL2, PDGFC, PKP2, TOB1, OPRL1, SFXN3, SMIM35, SLC25A29, ANG, ATP7B, SLC2A3, CHLSN, CCDC62, JMY, HSF2BP, MTURN, SHF, HS6ST1, ANKRD42, ZNF555, SIGLEC7, EXD3, GPR176, SH3RF3, ZHX3, ZNF749, TGFB2, OXCT2, PLD6, PCK2, GIPC3, NPDC1, MTHFD1L, MICAL2, JARID2, ATP1B1, RARA, SOBP, C16orf86, TEKTIP1, ABCG2, NRARP, ENOSF1, HMG20B, KREMEN2, YPEL3, ZNF467, NLRP1, CBS, PLEKHA5, SERPINE1, MBNL2, CAPN5, RASGRP4, CELSR1, ESR1, ART4, THBD, ATP13A3, METRNL, WLS, SLC16A6, GNA12, CCDC85A, PPP1R3G, REPS2, H4C5, MMEL1, REV3L, ZNF30, SIX5, ICAM4, SORD, GPR146, ABL2, LGALSL, CYP2S1, SNRPN, SACS, THRA, JPH4, TMEM191C, CERCAM, TMPRSS6, KBTBD11, CASTOR1, NT5DC4, RNASE4, PLEKHA8, KLHL24, CACNA1E, HAGHL, DEDD2, SERINC2, FAM131A, PMP22, MEF2D, INPP5A, TNFRSF10C, C14orf132, CBARP, ASIC1, PLEKHH3, HES6, DCPH1, GPAM, P3H3, UCN, FHIT, RIN3, PRXL2B, ADRA2B, HSPA6, ABTB1, LMTK1, ALK, FBXL16, AMZ1, CCDC106, CTDSP1, SMPDL3A, IRS2, APOBR, ZNF331, ABHD8, BCKDHA, TYSND1, CD84, VSIR, MAB21L1, EEIG2, ZC3H6, ODAD3, BDKRB2, MYRF, RHO, TMEM71, ZNF222, STARD10, YPEL4, INSR, TMEM238, PER1, RMND5A, TCP11L2, ST6GALNAC2, SMOX, SIK1, REM2, PDZD8, BIRC7, ZNF503, IRF2BPL, PDLIM4, CLCN4, NSMF, ARHGEF17, KDM7A, HMGN5, PHF20L1, TCFL5, HCST, ITGA7, RTN4RL2, SLC19A2, EIF4EBP1
Column: ppat.1012555.s014.xlsx-Abolished-Responsiveness_abolished_by_pre-exposure_to_infected_cells

Paper: PMC11426526 (part 5 of 9)
